Paper: PMC6573790 (part 1 of 2)
Source: Rummagene, which extracts columns of genes from supplementary tables. Genes are given as human symbols even where the study used another organism, and not in the table's order.

Column: supp_069211.118_Supplemental_Table_S1.xlsx-Msi1_targets-GeneSymbol
Caption: Supplemental Material
Genes (982): KLHL9, DIO2, GOLGA3, MT-CO1, UBE2G1, SLC35F2, GPRC5B, CNN3, PALM2AKAP2, NAMPT, PTP4A2, XPR1, ASB16, ASPN, ATF7, MTDH, C6orf89, CANT1, LPGAT1, CALD1, C5orf15, PCDHGC4, DDX3Y, CHCHD2, PTBP1, SLC5A2, ATP11B, RPL30, ZFAND3, MLEC, CTSB, HIGD1A, NCS1, NTRK3, SSR1, YWHAQ, RP2, SSR3, ARPC4, FBXO28, SMS, RAB8B, RLIM, CDC50A, ACTR1A, ZNF460, ZFYVE27, TGOLN2, DKK1, KCTD10, ASAP1, WEE2, MCAM, DHRS2, PTCD3, EPDR1, VHL, CDK2AP1, TNS1, HS2ST1, TTYH3, DERL1, YWHAG, CTDSPL2, RABGGTB, LGR4, RAB31, TMT1A, GRB2, PGRMC1, EIF4E, LBR, TSPAN14, H4C15, CBL, NDST1, CCNG2, SMYD5, GFRA1, AASDHPPT, ACTG1, CCNT2, TRIM2, ETV5, PCDHGB5, COL5A1, NRCAM, TSNAX, CBX5, SLC30A7, ANKRD52, CXorf38, AIF1L, RAB14, S1PR3, FOXK1, CEMIP2, SNX19, WASF2, TOM1L2, PARVA, BUB3, GATD1, DYNC1I2, RCAN1, IGSF3, CASC3, TNRC6B, ACER3, SLCO3A1, ERGIC1, VPS39, B2M, SEC61A1, CSKMT, VCL, CMTM3, SLC16A1, RAPGEF6, SLC35D1, SQSTM1, NRIP1, TOR1AIP2, EP400, MAP4K4, ZNF678, ATP13A3, TNPO1, CEP170, PCDHGC5, RBM18, HNRNPC, GPX7, DLST, PRNP, ABHD12, MCL1, MTCL2, MBNL1, UBA2, PKD2L2, UBR1, HIPK2, NDFIP1, CYB5R3, STX16, PCDHGB4, RPL39, PTTG1IP, DNAJA2, RAB11A, HSD17B6, MPDU1, EIF2S3, TMEM184B, HSPA13, PCNX4, SUMO2, CMTM6, DGCR2, CUX1, ACTB, CSDE1, CENPP, MOXD1, CASP2, USP13, CDC6, TENM2, PEX19, LAMC1, NEFL, NUDT6, NUFIP2, GSTCD, TNFAIP2, CYB5D1, PCDHGB6, STARD7, KIRREL1, CCSAP, CGGBP1, PMP22, F3, MSN, HMGN4, LOX, ACSL3, STMP1, TMED7, SRSF3, PTBP2, UBE2E3, GPR137B, GPC6, NF2, ACTN4, PSAP, TIPIN, NAV1, PCDHGA2, FAF2, EFHD2, FSCN1, APP, CYBRD1, IGF2R, MTAP, FADS2, IGFBP5, PCDHGB1, CMTM4, EYA4, PCDHGA8, YWHAZ, PLOD2, PDIA4, GCOM1, TNC, CYTH3, NFIB, SDC1, PLEKHA2, GATAD2B, NID1, IL13RA1, AP2B1, FOXRED2, ATP2B4, XPO7, COL12A1, ASB6, VIM, SPCS2, GRPEL2, MRTO4, CPSF6, PRKX, JAG1, PCDH20, PHF6, EDEM1, EIF3A, MOB1A, ARF3, OSMR, GINS4, ITGA1, PPIL1, LCLAT1, HAUS6, LIMCH1, DNAJB2, CBX1, GPC1, IRGQ, UNC119B, TBL1XR1, METTL16, LNPEP, NCOA4, PCMT1, GNB1, MARCKS, SP3, ANTXR2, GLUL, PCDHGA7, PMAIP1, BAIAP2L1, TM4SF1, DCP2, ATP2A2, RCN2, ASB1, RBM33, IDE, PTBP3, GNS, TFRC, MT-ND1, AKAP11, BTG3, ARF1, PLBD2, MIB1, PCGF3, MATR3, MGARP, TMCO1, AAK1, PVR, SREBF2, MTR, ITM2B, CD2BP2, SLC7A6, EIF2S1, SYT11, IQGAP1, MAT2A, MED13L, RAPH1, MAVS, NPTN, SRP14, EIF4G2, ASPH, PPP3R1, SPRN, MRPL50, ANP32A, ECE1, ATP9A, PUM1, SLC7A1, LDLR, KCNH6, ZNF573, FUBP1, SUMO3, ERH, SLC1A1, TSPAN3, MMADHC, GPM6B, SERPINH1, ARL6IP5, TMEM201, EMC10, SEC14L1, SNRPC, OPA3, ANXA2, ERAP1, TSPAN9, TWSG1, SAR1B, TOMM20, HYCC1, NRP1, API5, PSD3, MKI67, NSD2, TPT1, HNRNPA0, FLNB, PTPRK, ITGAV, TMEM106B, SLC39A9, RPL28, ABHD2, CD99L2, PRDX3, SUN1, SLC2A1, SGPP1, ADGRV1, DENND11, ADAM19, MAP1LC3B, ANXA1, CAPN12, RPS6KL1, CPA4, IRF7, TGFBI, PRC1, PDPR, SFRP1, DYRK2, SPPL2B, ACTR2, GLCE, CCN1, SUCO, NUCKS1, EPHB2, HMGB1, VOPP1, GJA1, PIGF, FMNL3, ZSWIM4, EIF4A2, EGFR, KPNA6, LARP1, THBS1, CAVIN1, SLC5A3, FHL2, PIK3R1, IDS, PLAU, IL17RD, RNMT, FOXP1, MTURN, PCDHGB7, ETNK1, RHOF, CTTNBP2NL, EPHA2, DEPDC1, SRC, FOXJ3, CRIM1, MAN1A2, SDCBP, SRSF9, SOX4, ARL2BP, NEUROD1, MYD88, PRRC2C, CSNK1G1, MAPK1IP1L, PADI2, RIPOR2, SDC3, VAPA, MAP4, DCPH1, TTLL12, RBM14, GNA12, DNAJB9, EPB41L5, RNF144A, H1-0, PIGK, AP1G1, EIF4A1, HOXB3, ERLIN1, SEL1L, AGPAT5, DBF4B, SLC2A12, GGH, EEF1A1, ERMP1, PCDHGA4, DIAPH1, SLC1A4, TMEM127, TPM4, PTPN11, MOB1B, NRAS, CYB561A3, PCDHGA10, KHDRBS1, LIMD1, PYGB, DNAJC10, SERINC5, PCYOX1, SDC4, SYNC, MRPS6, TMEM248, PTPRJ, VMP1, PITPNA, TCF7L2, DCTN4, SLC39A14, RAB2B, DPYSL3, WIPF2, HMGCR, ZNF609, DBT, RB1, UBQLN1, FGF2, DDX3X, TXNDC5, EMP1, RNF146, WWTR1, ARID5B, FAM13B, RPS12, SEC62, MEX3C, CREBZF, SRSF11, MAFG, APC2, CALM1, SLC1A5, PGK1, TRAM2, AJUBA, MFSD1, QKI, ENC1, PREPL, RPL18A, MED13, CAPRIN1, FAAP20, S100A16, TIPE1, PDXK, AFF4, ABCA5, PGM2L1, THSD4, PTPN1, RACGAP1, MAP1B, TMEM209, COL4A1, ILRUN, IL11, SLC38A1, GPR107, SURF4, WDR83, SPP1, PRKDC, TNFRSF19, NCLN, AEBP2, PPP1CB, DCBLD2, GIGYF2, HERPUD1, GALNT2, ARL6IP6, CBX6, FSTL1, CCL2, SPOCK1, TMX4, PCDH10, LAPTM4B, ARL6IP1, LIPG, ITPKB, SLC35E1, VMA21, ESYT2, EFNB2, ATP1B1, HNRNPF, ARPP19, SYNCRIP, KPNA4, PCDHGA11, RAB10, NACC1, TMEM107, MYOF, SLC35B4, PLEKHF2, ELOVL6, MMP2, CD59, CSGALNACT2, FANCF, ENAH, HIF1A, ZFAND5, NIBAN2, MGST1, NPLOC4, SEMA3C, DDX17, LETM1, LTAP1, ATAD1, KDELR2, CEBPG, MRPL19, CRKL, CALM2, RNF149, KDM2A, TPCN1, TUB, PTGFRN, TEAD1, S100PBP, TRUB1, GDE1, VCAN, DIPK2A, PCDHGA12, DAG1, PLAT, PCDHGA5, HACD3, HSP90AA1, FKBP9, DIDO1, TMED5, PHLDA1, SMAD3, RPS6KA3, MDM2, SELENOI, LEPROT, FSTL3, PHC3, AMIGO2, SLC4A7, RNF216, TBC1D2B, ARHGEF12, YES1, LIPA, DCAF16, RNF11, WDR82, PMEPA1, SPECC1, RRM2, YAP1, MCFD2, RCN1, PPP2CB, ARCN1, BRD4, ERLEC1, NIBAN1, SNX10, CDRT4, FBXL18, LDLRAP1, EZR, WAPL, CYB561, STC2, PPT1, CLTC, SLC46A1, KCNMB3, CDKN2A, SLC38A2, LMAN1, FADS1, ITGB8, ATP6V1G1, RAD23B, PUS7L, VEGFA, SLC39A1, USP22, NEDD9, ZDHHC18, GNAQ, ZNF264, HIP1, HNRNPR, PRRC2B, SNX6, OSTM1, LIF, FBLIM1, CDH6, GPD2, SCAF4, KCNJ13, ZNF512B, PCDHGC3, PCDHGA9, TPP1, ZIC1, CACHD1, RNF138, STC1, EXOC7, ZNF283, TMEM165, BRI3, SPARC, TNS3, TEX101, SNED1, PRSS23, TMEM9, VKORC1L1, XXYLT1, RPSA, CEBPZ, DAPK2, CCN2, AGO1, G3BP2, FNDC3B, PCDHGB2, UGGT1, SLC35B2, ADD1, KHSRP, TMEM154, KIDINS220, TXNRD1, TMEM230, ANKRD46, PHF14, DEK, PALS1, LASP1, SESTD1, CHST3, CADM1, ANKFY1, HIPK1, NBPF15, POGLUT1, DDX6, BRD3OS, CD276, CCDC47, GCNT1, ANLN, TGFBR1, KATNAL1, MT-CYB, RBBP4, BCAT1, CLSTN1, TMBIM6, CDK9, SCML1, DCTPP1, LPCAT3, PCDHGA1, ADAM12, BLOC1S6, ABCC1, ATP6AP2, PCDHGA3, CREB3L2, B4GALT1, ANP32E, ECT2, PLP2, ZACN, CORO1C, H2AZ2, FYTTD1, SHC4, TACC1, LMNTD1, FZD6, ADAM9, ANXA5, TMED7-TICAM2, RNF150, TXNDC15, MID1IP1, PELO, TGFBR2, MECP2, EDIL3, TIMP2, DHCR24, MYH9, CPT1A, AXL, PEA15, DHFR, PSMB7, BLMH, ERRFI1, ATP6V1C2, KRAS, AKIRIN1, KLF10, BBX, TMEM120B, TMEM59, AFAP1, TEX261, EIF4H, CRCP, PBX1, SLC3A1, RECQL5, PSMD5, ELOVL5, STMN1, CTBP2, CERS6, ARHGDIA, YKT6, IRS2, PPIA, PSPH, DCAF7, TMEM43, RUSF1, PDCD6, KRT80, CALU, CLIC4, TIGD2, SCRN1, SH3PXD2B, SCD, SETD7, TTL, EDEM3, DSEL, GNL3L, PRKCSH, CAPZA1, DKK3, HNRNPU, BPNT2, CAST, WNT5A, AGPAT3, SARM1, PIK3C2A, NRP2, CD44, TCEA1, SLC7A2, PCLAF, CCND1, SOX11, VAMP7, TMEM222, HSBP1, SLC7A11, SLC9A8, RDX, PKM, SGPL1, TMX1, CDK6, MRPL42, SAMD5, RTN4, LEPR, FAM168B, DPY19L4, RPS2, POLDIP3, TMEM33, NTN1, SCARB2, TMEM245, MICAL3, PADI3, AMD1, SP1, RAB18, RPL27A, TM9SF4, PTP4A1, RAC1, PDGFRA, OSTC, PLXNA1, PEG10, ADARB1, GASK1B, GPM6A, SLC35F6, DYNLT3, NEMP1, CD9, NFE2L1, CBFB, ADM, APOL6, BSG, SEC23A, CDV3, MSRB3, SAMD4A, MRTFB, CMPK1, ZBTB4, B4GALT5, ALG13, IPO9, CELF1, LNPK, POLR2C, PXDN, SKA2, CD164, PDPK1, FAM53C, PGAM5, NCEH1, MTERF4, NT5DC3, ICMT, AP3S2, MYRF, TUBA1B, CCDC50, ATRN, WTAP, CXCL12, TMEM192, GRSF1, CNPPD1, SLC7A5, SORT1, EXTL3, PALLD, ZNF664, POFUT1, CANX, SKP1, STX6, COL11A1, MTPN, GNAI2, IGF1R, PLPP1, NCOR2, DPYSL2, CDON, MBTPS2, TMED10, SLC12A2, LAMP2, IFFO2, TMEM164, TCF12, FAM20B, GOLM2, POT1, MEAK7, DHDDS, PDIA6, ANKH, ATP7A, POPDC1, RBBP9, YY1AP1, PCDHGB3, TMEM268, STAT3, HNRNPA2B1, FAM217B, SUSD6, KLHL24, CTC1, MRPS16, RGMB, ORMDL3, RNF185, BCAP29, CS, CSRP1, TOR4A, MID1, PTGES3, VEZF1, EID1, RTN3, MAGT1, SPCS1, NFAT5, CTNNA1, LPCAT1, SERPINE1, DCTN5, TNPO2, DPY19L1, FKTN, NFYA, CDC42SE1, MXRA7, PCDHGA6, TMX3

Column: supp_069211.118_Supplemental_Table_S1.xlsx-hnRNPH1_targets-GeneSymbol
Caption: Supplemental Material
Genes (924): SLC12A4, ZFYVE27, TCEA2, CHMP4B, HDAC8, CLIC1, PABPN1, LONP2, PRR7, DNAAF10, ECHDC1, RNF145, UNC50, D2HGDH, NAP1L4, UBP1, JOSD1, TNPO2, GCNT2, KLF5, RANBP1, PSMG1, CD70, PCNP, EEF2, ADCY6, GNL1, HKDC1, ARF3, ERF, PACSIN3, SURF1, TMUB1, MAD1L1, FUBP3, CD99L2, GATD3, ERP29, CLK2, TIMM13, ARVCF, DFFB, VSIR, PRMT1, ALDH3B1, CLIP3, TATDN2, CAMTA1, RAB3IP, TMEM129, NTF4, PPP2CB, IPO7, SUGCT, RPS6KA3, AZIN1, ZBTB7A, CTTN, NR2F1, YIPF2, API5, FGF2, VAMP1, EGLN2, DMPK, C1RL, CXXC1, DDX17, SMARCD3, P2RY6, KIF1C, LBH, CEP72, RBM27, ELOC, MTPN, RRM2, TMPRSS9, ACSL3, PPP1R8, SYNPO, KRI1, SLC39A11, YES1, UBE2K, TTC7A, WWP1, YWHAG, CEND1, SRSF5, B4GALNT2, CLN6, VGLL4, LRRTM4, CASP9, ERCC2, CCDC180, NEDD4L, HES6, NDRG4, CCDC47, SLC9A3, CAVIN1, TARDBP, VAPB, CGREF1, NUTM2D, KLF7, XPO1, PYGO2, PDIA5, TERF2, MRTO4, MNT, FDPS, TUBGCP3, CCM2, WDR27, TRA2A, THAP8, SNRNP70, ELL, SYNCRIP, HNRNPUL2, WDR82, VHL, HES7, THRB, TNFRSF12A, LARP4, CHD3, MLXIPL, BCL2L12, ZNF326, SERINC1, BDH1, PITPNA, TMEM259, MEMO1, PAQR7, SEPTIN7, MZT2B, CCDC61, ASPNAT, FOXK2, GABBR1, ATAD3A, DNAJC7, SLC44A2, ZNF512B, ALDH7A1, HIPK2, RIMKLB, GABARAPL1, NAA50, TRIM11, PRELID3B, LIG1, UBE2B, ZYG11A, GNAI2, C2orf72, DDX51, NME7, DYRK1A, PTPRJ, KLF9, PTPN11, HNRNPA3, TMEM167A, UHRF1, N4BP3, PIH1D1, HSP90B1, CD59, GNPNAT1, TSLIG3A, VKORC1L1, MAP4K1, SMOX, TSR1, MAGED2, SNRPD3, ZBTB5, FOXRED1, EXOC4, TMEM41B, APPBP2, ESRRA, SAMD11, YBX2, SERGEF, WWC2, CDKN2A, SERINC2, PPM1F, EZR, HNRNPDL, AHCYL1, ENSA, ARHGEF19, MIB2, BEX3, ORMDL3, NRF1, GRIN2D, CRTC2, IGF2BP3, SCD, PAN3, TLE5, ETS2, ADAMTS15, TAF1, PHYKPL, MZF1, RRP7A, TEKTIP1, U2AF2, ARMH3, LAPTM4A, ERH, PTOV1, KIRREL3, DZIP1L, ARF5, PUS1, RBBP7, ELK1, FAM156A, SCUBE3, RANGAP1, RBFOX2, FAM131A, HOXC6, CAMTA2, DYNC1LI2, SHLD2, DDX3X, HNRNPA1, MRPL22, KIF9, CRTAP, ARPC5L, ZBTB7B, IBA57, EMP1, SAE1, RRBP1, HNRNPH3, PRPF19, AKT2, B4GALT5, GCLC, ST3GAL3, PEX5, ANO7, ST3GAL2, HNRNPD, GPT2, DNAH17, EIF4A1, TNIP2, NHS, ATN1, PSME4, SLC39A7, EML2, BTRC, RAD23B, ELFN2, NME1, PIF1, GNG3, COX11, ENTR1, ATPSCKMT, AKAP1, FKBP10, SRF, TRIM41, ARF6, TNS2, OLA1, TCIM, FOXO3, SLC16A3, CSNK1D, SAMD4A, USP12, ATP2B1, DUSP9, SS18L1, FLOT2, GABPB2, RASA1, CCN1, MAPT, CHTF8, GANAB, SMUG1, DMKN, H1-0, MED4, OAZ1, SLC39A1, MYH11, PBLD, PUM1, MVD, RPS6KL1, CYB5B, RTL10, NFATC2IP, KIRREL1, PSMD11, BCAT2, PKDCC, AIFM2, ARFGAP2, ETHE1, TCF20, BTN3A1, IRF3, PDCD11, CACNG8, PWP2, ANO8, RAB15, HOXA10, LDHB, KCNN4, AAMP, SPNS2, LAMP1, ARMCX6, MEIS2, LRTOMT, CTSZ, BMP1, ADAM15, CAMK1D, PDLIM2, CDK11B, CD37, DAZAP1, CHLSN, MRPS25, PIN4, MAX, TOR3A, TRAFD1, MAP4K4, TEDC1, CYTH1, ARIH1, RBPJ, WNK1, TGIF1, LMNB1, DNAJB1, GMPPA, SURF6, TYMP, TOMM20, HNRNPK, HNRNPL, EPB41L4A, TMEM9B, BRWD3, SRSF6, HNRNPH1, PTPRD, AKAP8, SLC12A9, AQP3, TAF15, RRS1, SNX12, KLHDC4, ARK2C, HSF4, TSR2, AFMID, UBE2N, TMEM214, RHOV, RAB13, LUC7L2, AOC2, PIP4K2B, MAN1A2, OTUD7A, TMEM242, PIK3C2B, PPP1R14C, POC1A, LRP11, ABCC3, PGGHG, WWC1, NCKIPSD, TRA2B, SZRD1, ANAPC7, AAGAB, PLEKHA6, PFKFB2, EMD, CANX, MAP2K7, SLC1A1, UBE2Q1, GLYR1, HEMK1, NFE2L1, ZCCHC2, PABIR3, NCAPG2, MISP, PPP1CC, PFDN6, AHDC1, YWHAE, ZBTB48, KAZALD1, NCK1, ADAM10, CALML4, FKBP3, EGFL8, ZNF345, CBX1, CEP250, HMGCS1, SLC7A6, ARHGAP44, POU2F1, HYI, SAP30BP, XRCC3, KPNB1, DDAH2, IFFO2, MYADM, TRIM56, HNRNPC, SPTBN4, NT5DC3, TNPO1, STX18, PLEKHG6, JPH2, TSPYL2, KLF13, YIPF6, ZCCHC17, TNFRSF25, MXRA8, CARD10, NUDT1, YAP1, ICAM5, FBXW2, PDAP1, TUG1, PKP4, RBMS1, TRPV1, GTF2A1, TMEM33, FXR1, LPCAT1, PDIA3, PLEKHA2, IRS2, TPM4, RHOU, INAVA, TSPAN4, TAP2, SFXN5, MED16, NUCLEOLIN, SPCS2, ARHGAP10, ATP1B1, MECOM, PIP5K1A, RPL27A, NBL1, HNRNPA2B1, CYCS, RAB5IF, CARNS1, HNRNPAB, LAMTOR4, NHP2, PCMTD1, FKBP5, PITPNM3, ITGBL1, RAB31, TRIM26, APP, FAM219A, PFKFB3, CD2AP, RTN4RL1, PICALM, GORASP1, GRB2, SAR1A, IL4I1, ENAH, C1orf159, ACTR3, DDIT4, SGCE, MED10, DNASE2, SMAD6, BEGAIN, HNRNPU, ACTR2, GIPC1, TMEM181, MED1, CCDC12, CD27, TMEM37, NPR2, SDE2, ILRUN, NCKAP1, SSBP3, HNRNPA0, PARP8, ALKBH5, MLLT6, VEGFA, EBF1, SDC4, HOXC9, PRSS21, TAF5L, NOC2L, MELTF, DHFR, RCC1, SLC27A1, DUSP4, KDM4A, SENP3, DNAJB6, PRPF38B, CRCP, GTPBP4, U2AF1, FAM168A, CLCF1, ELFN1, TNK2, SLC29A4, SRSF1, OTUD7B, NOL3, PIN1, HDAC11, INPPL1, ACTN4, NDUFB2, DZIP1, TKT, METRN, PNPLA3, TMEM238, NPR3, EIF4H, DNMT3A, SLC12A3, PPP2R2C, FUS, ZNF740, CHD2, WDR20, ABTB2, MACROD1, CDC50A, HACD2, TRMT1L, NAB1, CIDEB, ZMYM3, HOXB6, PGD, VAV2, LARP1, ADAMTS10, HIF1AN, FMC1-LUC7L2, PCCA, LAS1L, MEPCE, ATF6B, OBSCN, DTX2, NME4, KLF16, GNB1, RBM14, DVL1, SART1, ZSWIM6, NDRG2, PTPA, GLUL, ARPC1B, CCND1, CFD, KLHDC3, PPP1CB, RFTN1, SNN, SUN2, GRIPAP1, BCL2L2, CELF1, SPATS2, PEBP1, PRPS1, MYBBP1A, FAXDC2, SYT12, CGNL1, TM7SF2, NUB1, SPTSSA, COQ8B, ANXA6, UBE2E1, NUCKS1, PUM2, AARSD1, IER3, KCTD7, SH3PXD2A, OXSR1, NFIX, NSUN2, IMPA2, SELENOH, HDGF, EFNA5, ARG2, TEX101, PPIP5K1, RAB35, HEXIM1, AGFG2, LTBR, IMMP2L, TATDN1, HOXC4, HILPDA, DBI, SMOC1, ZACN, BDNF, PAXIP1, ACIN1, UCK2, TMEM9, APOL2, DDX6, POLR2J3, ARFRP1, ASPHD1, BCL2L2-PABPN1, MAPKBP1, UBE2J2, FOSL2, GNB1L, CSRNP2, CTDSP1, KCTD9, INHBB, LAMTOR5, RNASEH1, ATOSA, RAB11FIP3, SPIN1, YKT6, PBX4, DLST, SPRN, LMTK3, SULT4A1, GSDMB, BAHD1, EMC7, ADARB1, FZR1, MICOS10-NBL1, SLFNL1, UBQLN1, ORC2, ANP32A, TSPAN15, LMAN2, BLCAP, LMNA, SLC25A37, CD9, CFDP1, ARHGAP45, ZNF692, MTARC2, SET, HOXC5, PSME3, SERBP1, C2, RNF121, CARHSP1, RELT, ADORA1, ZNF146, BASP1, PPP1R3E, GSTCD, SIK1, SNCA, CDC42, AK2, DHRS7B, DYNLL2, SLX9, TSLIG1, AKT1, CDKL3, EIF4B, TM9SF3, BTBD2, ITGB1BP1, ZNF609, FAM168B, TMEM184A, BCAP31, PAWR, MBD3, DGKH, WTIP, RHEB, SRP19, SRRM3, CD82, MEGF8, STAT5A, RAD51D, LAMTOR1, SELENOW, ALOX12, NT5C2, SERPINH1, SRSF4, ERGIC1, C12orf57, CREBL2, SLC35F3, ST3GAL4, PCF11, CACNB3, DDX42, CAV2, NEURL1B, HOMER3, COL25A1, SYNGAP1, HSPA5, CCDC71, RALGPS2, SRPK1, UGP2, FBXL19, TRAF2, ZNF829, TPPP, MSH2, ZNF212, ARHGEF12, INPP5E, MAFK, CEP164, ASB18, PRELID3A, BST2, APH1A, PHF10, TRIM17, RBM25, EIF3J, C19orf25, G3BP2, PFN2, SV2B, STX16, UBE2D3, OGFR, ZNF219, PPP1R37, ARHGEF10L, DIPK1A, MORF4L1, GATAD2B, CHTF18, RPS10-NUDT3, CLDN15, ZNF445, GNB3, WDR5, LUC7L, COLEC11, HSD11B2, MBD2, WWOX, TAF1D, DDX54, WDR6, DDOST, ZFAND3, ADAM17, BRCC3, SP3, CDHR5, CCNT1, CSPG4, TSHZ2, CIAO1, FBXO46, TMBIM1, TMCC1, MSI2, NTN3, SEC14L2, NASP, CAPN12, DHX33, CHID1, CSRP1, RILPL1, NUDT3, NDUFS6, CERS2, RNF220, ERMP1, ATXN1, UBAP2L, KIF7, ZNF664, WRNIP1, RBM6, RND3, TMSB4X, ZNF205, LMNB2, DMWD, TRADD, IER2, EPHB2, LRRC56, RPL41, SMN1, NUS1, UBAP2, POMT1, RAB3GAP1, LSM14B, PBX2, XYLT2, RCC2, PIAS4, ANKRD18B, BUD23, WLS, FRMD5, BSDC1, TNFRSF6B, CRIM1, TEAD4, VASP, RING1, CHST11, ACYP1, SEC14L1, SH3TC1, TSPAN9, SFPQ, ZNF789, PTGFRN, CNOT12, EHBP1L1, NIBAN2, GMEB1, PPP1R21, DLG4, TAB2, HAPSTR1, MED22, SZT2, GPR162, TRIM65, OGA, TMED9, SYDE1, LMO4, PILRB, ARHGEF10, ADIPOR2, SDHC, RFC2, RHOB, PTGES3L-AARSD1, FSTL3

Column: supp_069211.118_Supplemental_Table_S1.xlsx-IGF2BP3_targets-GeneSymbol
Caption: Supplemental Material
Genes (1054): TJP1, ATF7IP, PTPN4, BZW1, POLR2J, BMP2K, MEF2C, NF1, PKM, RALBP1, EIF4G3, CIZ1, CITED2, BAZ2A, AMD1, RAB8A, UBE2D3, UBE2I, ARIH1, ARL1, LAMP3, GPATCH8, THUMPD1, NFIB, BIRC3, SENP1, TUG1, APOOL, WDR36, PXN, SBF2, MAPKAP1, PDCD6IP, SH3BGRL, GNE, SNX13, PAPOLA, TAPBP, PGAM1, RAB10, AK2, CTTNBP2NL, PLBD2, PUM2, CSNK1G3, GPD2, CCDC88A, LSM12, KDELR1, ZNF609, ERLIN1, HSD17B12, TPP1, SRPRA, YWHAZ, TMED5, BTBD7, COX7B, WBP2, SLC39A6, SMIM15, ROCK2, APLP2, ACTN1, CCNI, AGFG1, NCKAP1, TRIQK, CACUL1, KIF11, KPNA6, TUBA1B, CPD, GYS1, PLAGL2, SERP1, ARL8B, FOSL1, KLF12, SAR1B, RHOT1, KPNA1, ZBTB44, ATP11C, ATP13A3, PTTG1IP, PPP4R3B, LRCH3, CA13, LPCAT3, PIK3C2A, MED14, CLDN1, SRPK1, ASXL2, GLCCI1, RCOR3, ATXN2, ATMIN, TRIM2, TMEM144, GPRC5A, FBXO5, CHRAC1, MID1, MTRF1L, CFL1, CGGBP1, BRD10, RPL6, TBC1D8B, ADIPOR1, MSN, CYCS, ARID2, TTC17, MRRF, MOB3A, BMPR2, NTAN1, NR3C1, VKORC1, CRTC3, FAM13B, MAPRE1, DCTN4, HIF1A, SERINC3, SMAD2, INTS6, ZFAND3, AHCYL1, SLC35F2, SSBP3, DCUN1D4, CPNE3, RPRD1A, EPS8, RTN3, TAF9B, UTP25, RUNX2, MAP1LC3B, ASCC1, TAOK3, TAF9, SEC23IP, RANBP9, EMSY, IGF2BP3, OPA1, PBX3, SLC25A43, PHF21A, CYB5B, METTL9, TM4SF18, LMBR1, MTF1, TRIM44, PICALM, OGFOD1, PTGES3, MEF2A, NFIA, ZMPSTE24, C6orf62, NRBP2, CDK6, BROX, ETV6, CD55, RB1, WNK1, GNPTAB, NDC1, RAB31, PIAS2, PSMA1, SEL1L, TFDP1, UBP1, TRIM33, KPNA3, ADCY9, ASPH, INO80D, STIL, GDI2, DESI2, BTF3L4, NEDD4L, ABCC4, LASP1, PLEKHG2, ZMIZ1, MOSPD1, ARHGAP17, SPIRE1, HUS1, KCTD1, PRSS23, CCNA2, TTK, AP3M1, TNFSF10, LPGAT1, YES1, UBQLN1, TFAP2A, SAP130, MLLT10, GIGYF2, EIF1AD, CTDSPL, PODXL, GLIS3, ERH, ZNF280C, NME4, UBFD1, ATF7, SH3BGRL3, NUTF2, USP8, ARCN1, CENPN, PITPNB, SH2B3, NT5E, YAP1, CAP1, ZBTB33, TGOLN2, RAB14, PSEN1, CAPNS1, COPS2, RPS27, CCNK, HEG1, USP3, CKAP2, IREB2, TCF7L2, CANX, NAMPT, HSP90AA1, SPRED2, TFRC, MTMR2, SPAG9, KAT2B, LRRC59, PSME3, QKI, MAP4K5, COX10, GNA13, ZNF652, ZNF28, SOS1, NACA, MYO6, EMC4, NIPA2, RHOA, STAM2, GRPEL2, CAST, MCFD2, SLC39A10, BNIP3L, NDRG3, NONO, ZNF33A, RPL41, RB1CC1, RCOR1, DNM1L, FOXN2, DDX21, RPL15, SP2, CCDC86, COG5, LIPA, RDX, HNRNPA3, LARP4B, VPS52, CHUK, NFIC, PPP1CB, CMTR2, DVL3, YWHAB, KCMF1, SEPTIN7, SDC3, INTS7, XPO1, UBE2D2, PHF12, LRRFIP1, MALL, SH3D19, BCL9L, SP1, AGPAT1, ARID1B, DDAH1, ZNF468, NFATC3, CDC27, TMEM248, YWHAE, MTMR6, GNG12, GSK3B, HELZ, TRIB1, BRAF, WASHC5, FOXA1, VAMP3, BRK1, IL6ST, DNAJB6, ADNP, RSU1, RAD50, PTPN14, SCYL2, STRN, STARD7, BICRAL, GSE1, VPS37A, SLC7A1, PDLIM5, STRADB, NUP153, UTP4, SH3GLB1, PPT1, PDLIM1, LYPLA1, PRKAA1, HMG20A, MBNL1, CHP1, RIPOR1, S100A11, SLC38A1, PHTF2, LIN54, DCUN1D1, MCMBP, TCEA1, TCERG1, NFE2L3, UQCRC2, RAI14, ANKRD40, R3HDM2, ZNF24, UBE2A, TMEM131, RAC1, NAP1L1, TRA2B, STAG1, ATP6V1C1, BBX, CALU, PPP1CC, CHCHD3, PRDM4, KLF3, ARL6IP1, C5orf15, MANEA, RYBP, GALNT7, FBXW8, ST13, CILK1, TET2, ATP5F1C, SETD7, ARHGAP21, CLIP1, ZNF532, WIPF2, ARHGAP32, C5orf22, B2M, CRIM1, CREBBP, EFCAB14, BANF1, MAN2B2, RNF38, UBE2G1, ANKIB1, RBMS2, FHL1, KIAA1143, NPIPB3, NPAS2, MLF2, PLS1, GNS, UBAP1, SMC1A, ARPP19, UBAP2L, ETV5, BRWD3, ICMT, FAM222B, RUFY2, RAB23, STAG2, USF3, IDE, GIT2, ERRFI1, ARSJ, H2BC12, RAB5C, VAPA, TMED2, EPAS1, SIGMAR1, PACS1, PCGF5, HEATR1, ZFP36L2, RMND5A, WASL, UHMK1, SHC1, GAPDH, DSTN, TPM3, ARF6, SCARB2, XPR1, DIMT1, ATN1, ACADM, TM9SF4, FTL, PTP4A1, ZNF621, PLP2, MRTFB, RAPH1, PSIP1, PARP4, ESYT2, CAPRIN1, UBE2D1, PA2G4, TAGLN2, TRUB1, GM2A, POM121, CAP2, VCL, MKI67, MPV17, CAV2, QSER1, CD164, KNSTRN, TRAPPC8, FXR1, MAN2A1, DNMBP, RAB2A, CSNK1G1, BPTF, TIPARP, SIN3A, KIF18A, NCOA6, FKTN, SSR1, LCORL, RUFY1, AURKA, AFAP1, DDIAS, HMGA2, SMG7, CLTC, ZNF585B, IDS, TPM4, POGLUT3, TBC1D5, ZNF562, ASAP2, MYO19, ZNF148, PPP2R5E, PPP6R3, PHF3, UBE2E3, ITGA2, RASA1, SGPL1, KANSL1, SLC6A6, STYX, ALMS1, EIF4E, PIP4K2A, SATB2, SIK2, NCOA4, WWTR1, COX20, PER3, CD276, AP2B1, RFX7, UBE2L3, EMB, SH3RF2, RAB6A, TCF7, MAX, CSRNP2, SCRN1, CALM3, ABLIM1, NXT2, KMT2A, STAM, SKAP2, NUFIP2, REEP3, KLHL5, RNF111, OSBPL9, NUP54, LDHA, CSE1L, SEPTIN10, MTMR12, TULP3, YWHAG, SUPT20H, ORC3, CCSER2, SLC2A12, CD44, WDFY1, DAD1, IL13RA1, RHOBTB3, INPP5A, MED1, NUSAP1, ZNF107, NRAS, RAVER2, ELK4, PDE8A, CUX1, NFAT5, TGFBR2, ABCE1, SEC63, ZNHIT6, ADAM9, SS18, STRBP, DYNLL1, ANLN, TEAD1, SDCBP, ATP11A, MRPL19, CLCN3, ZNF644, TMBIM6, RPRD2, USP6NL, TAOK1, ACER3, ATF6, IFITM1, DEK, SNX3, USP9X, GLO1, ARL2BP, DNAJC8, ALG3, LATS1, TM9SF3, STT3B, RWDD4, PPP1R11, TFPI, EGFR, NRIP1, STXBP1, HS2ST1, RERE, ZCCHC14, ARPC5, ZDHHC20, FNIP1, CHD1, LGALS8, ARHGAP5, ZDHHC6, LMAN1, FAF2, VTA1, AFF4, PTEN, HNRNPC, LIFR, MUC16, UBE2J1, PAFAH1B2, SMAD5, PPP1R10, KDELR2, ZFAND5, PKP4, RLIM, ZFHX3, CCDC6, ERGIC1, RICTOR, CEP55, ATXN1, ZKSCAN8, EIF2AK1, XRN1, TUBB, SRGAP1, MET, LPAR1, LGALS3, SKA3, ABITRAM, CHST15, POGK, PPP1R18, ATXN7, SERBP1, POT1, ENAH, CALM1, SEC62, ACSL4, VPS13C, HIP1, SLC12A6, SSR3, JCAD, SERTAD2, ULBP1, KLF7, PHF6, AP1S3, DYNLRB1, TPGS2, RIMOC1, SH3BP4, AGK, ZCCHC7, NARS1, CDK16, SMAP1, USP42, TCF3, PRRC1, TOM1L1, PCBP1, ZNF585A, ARMC1, TRIM5, RBBP9, MARCHF7, TRAM2, PTPN11, CDCP1, LRRC8B, CTDSPL2, HIVEP1, PRRC2C, TOR1AIP1, REEP5, FNDC3B, MPHOSPH9, FBXO28, TMEM97, HPS3, PIGB, FAM171B, TMEM135, TAB3, BRD4, AP3S1, EIF2S3, MBD6, SSU72, THAP5, OLA1, CCDC91, PTP4A2, MTDH, TUBG1, PPME1, SNAP29, GMFB, UBE4A, SEMA3A, LCLAT1, APC, PCBP2, KRAS, FIGN, PDZD11, TOB1, GORASP2, GTF2I, EI24, ITGB1, ZFR, TBL1XR1, TFG, ATXN2L, HACD2, SCAMP1, RAB1B, EIF2A, G3BP2, MDM2, YME1L1, RAB5A, C3orf38, ACAP2, NPAT, KIAA1549, CFAP97, MTRR, ATP2A2, CERS2, ZNF41, PHC3, REPS1, HMGB1, CDV3, PRKAG2, ABHD2, GTF3A, NAF1, TMEM50A, BTBD1, EPC2, FNIP2, IGF2BP2, CDC42SE2, PCLO, CNOT6, GNG5, CAV1, NIPA1, PIAS1, TTLL5, LMLN, ACSL3, NPM1, CSDE1, PEG10, ZNF800, AIDA, SH3KBP1, HMGA1, GALNT1, CCNY, NREP, UBXN2B, SLC25A23, STAT1, ARHGDIB, PPP1R2, FGD6, SRP14, VCPIP1, MED21, NPTN, WASF1, SRP72, MCCC2, JAK1, KMT2E, DAZAP2, PTMA, LANCL1, AHR, GOLM2, EFR3A, NECTIN3, WASHC4, USP54, ANKRD13A, MXRA7, CD2AP, TAP2, STAU1, CDIN1, FCHO2, GSPT1, BMPR1A, WSB2, ALCAM, CD68, LRRC8D, PFN1, SUMO2, LAMP2, PSME4, ZNF83, SEC24A, ARID1A, EML4, ATP11B, RAD23B, ATP5IF1, CLIC4, ACTR3, UBE2R2, BCLAF1, AMZ2, TMED10, CD74, FAM135A, RTN4, SYNCRIP, KATNAL1, SEC24B, MPZL1, ERO1A, MAML2, NUP58, CCNJ, CPLANE1, YWHAQ, LRP12, MBP, HOXB9, APP, MED29, DNAJC10, PSMD5, RESF1, STK38, SPATS2L, HNRNPU, TFDP2, FOXJ3, HACD3, ANXA4, SOCS4, ZNF480, DCBLD2, NETO2, TPD52, FAM111B, MAPK1IP1L, CASD1, SLC39A9, ADGRG6, KIF3C, SP3, SMG1, GOLPH3, HIPK3, PCBD1, NGRN, PROSER1, PHACTR4, EIF3E, PABPC1, TGIF1, PPP2CA, RAB11A, MBD5, IFITM3, TMEM106B, C5orf24, RBPJ, UBE2D4, CSNK1A1, GCNT2, SF3B4, ZBTB38, PAFAH1B1, MANSC1, GNAQ, TMEM184C, OSMR, SLC41A1, CSNK2A1, TMPO, CHAMP1, TXNDC9, RTL8A, OSGIN2, SPIN1, TRIM26, CLOCK, MDC1, NUP214, CAPZA1, TAF2, TBC1D20, TLK1, ZMIZ2, NOTCH2, PHLDA1, TAF6, TCF12, STAU2, SCAF4, SLC71A2, TIMM10B, MAPK1, POM121C, NCOA1, CCDC92, MALT1, HNRNPUL1, NIPSNAP2, ATP1B1, SUZ12, IFIT3, CAMSAP2, CBLL1, EPS15, IQCK, VPS35, SOAT1, MBNL2, NUCKS1, ANXA7, EIF5A2, IQGAP1, RHOQ, SMARCC2, BPNT2, SC5D, SLC41A2, EPB41L4B, ZFP36L1, FOXK2, ALG8, LRRC58, SLAIN2, ZC3HAV1, RAB7A, RAB5B, RASAL2, PRR11, KPNB1, SLC35D2, MAPK6, DNAJC3, OSBPL8, SET, VEZF1, PTPN12, ZWILCH, TXNL1, ARFGEF2, CHMP3, RTRAF, MYH9, TOR1AIP2, HSPD1, PHACTR2, MMD, EIF3L, MOB1A, CHIC1, FYRD1, TWF1, FAM120A, SCMH1, SHOC2, UTRN, MED13, PATL1, GRINA, PRNP, B4GALT5, MYBL1, BLTP3A, SCD, TMEM123, RPL29, PCNX4, SEPTIN11, FAT1, ELK3, ANO6, ANKRD17, NSD3, LCOR, PAICS, BCL9, GTF2A2, IDH3A, SMARCAD1, GEN1, RBFOX2, GJC1, CNOT4, NEO1, EIF3H, TRAM1, IFITM2, POU2F1, CDK2AP1, ITGA6, YTHDF3, MAN1A2, SEC31A, FTH1, EIF4EBP2, MMGT1, USP14, PSMG2, PAXIP1, YLPM1, ZC3H14, TUBGCP4, PERP, CS, SRRM2, SOX9, NDUFB4
